Paper: PMC8605387
Source: Rummagene, which extracts columns of genes from supplementary tables. Genes are given as human symbols even where the study used another organism, and not in the table's order.

Column: mmc2.docx-0-Gene
Caption: Multimedia component 2
Genes (8): CD44, GAPDH, HMOX1, PROM1, SOD1, SOD2, TFAM, UQCRC1
